Source: Rummagene, which extracts columns of genes from supplementary tables. Genes are given as human symbols even where the study used another organism, and not in the table's order.

Genes (195): OBSCN, PAXIP1, ULK1, EXT2, AFF4, MSH3, ADAM22, RHOA, ZMYND10, CREBBP, TAF1L, KMT2C, RPS6KL1, MYC, MYCL, MAPK14, NEK5, MYH9, CLTCL1, CNTRL, SPTAN1, ROBO2, ROCK2, DTX1, IKZF3, PTPN1, ALPK1, PRCC, IRAK1, ADCK1, RASGRF2, KRAS, RIOK2, SLC14A1, CHRNA5, HDAC4, LRP1B, CTTN, DAPK1, DDR2, DYRK1B, PI4KA, MAP3K1, SMG1, SIRT1, CUBN, TNK2, TNNI3K, MAP3K21, CIC, PTK7, ERLIN2, GUCY2C, DPYD, CTDSPL, NAV3, MKNK1, NRAS, ETV1, IFNG, CSMD3, MTOR, RABEP1, BRAF, CDC73, NF1, UBE3B, ACVR1B, COL1A1, TAB1, HSP90B1, URB2, RB1, THRAP3, NCOA2, STAT5B, BIRC6, MYO3A, ACACB, MECOM, NTSR1, RHOH, MYH10, JAK1, TSSK1B, GRK4, PLCG1, TPR, RET, SETDB1, PTPRT, PPARGC1A, LAMP1, NLRP3, FANCM, ITGA5, ALK, FES, ADAMTS20, TNN, HASPIN, FPGT-TNNI3K, ANGPTL4, CTBP2, CDH2, PDK1, SRPK1, GAB1, MAPKAPK5, IL1R1, RASA1, PSKH2, GRIN2A, CACNB2, P2RX7, FANCA, PIK3C2B, EML4, HIPK2, MSH5, GSDME, PRKD3, SPRY2, MAP3K13, ABL2, LMTK1, TP53, PIK3CA, NCKIPSD, REM1, RHPN2, MYO18B, ALS2, GOLGA5, CAMK2A, SMO, LIMK1, WNK1, PRKG1, CLTC, EPHA5, SUFU, MSH6, PIP5K1B, ERBB3, MINK1, PSEN2, RPS6KA2, GUCY2F, TEK, LRP2, ACOXL, STAR, ADAM12, PRKG2, PAPPA, ITGB1, SUZ12, LMTK2, EHBP1, TRIM67, PEAK1, NOVA1, ETV5, MYO3B, ADARB2, TG, GUCY1A2, FGFR3, TTN, CARS1, BCR, PCDH15, CPNE5, GTSE1, INSRR, LAMA1, TIAM1, CAMK4, NRK, ITGB8, TIMP3, CDK2, MAK, ITGB4, EXT1, DYRK1A, MYH11, TEC, MAPK10, PGBD3, ADGRB3, MMP1, COL3A1, ZNF608
Column: pcbi.1004024.s005.xls-Sheet1-Symbol
Caption: the Methods Section and S1 Supporting Material. The full list is provided in the **S1 Table**  PFR-Drug associations and links to Cancer3D. (XLS)  Click here for additional data file

Paper: PMC4287345
